Paper: PMC6558693
Source: Rummagene, which extracts columns of genes from supplementary tables. Genes are given as human symbols even where the study used another organism, and not in the table's order.

Column: 12967_2019_Article_1947.nxml--Cytokine_1
Caption: cytokine response between incident syphilis and no syphilis. Twenty pairs of cytokines (out of **1**)  Cytokine pairs classifying samples with incident syphilisRANTESLEPTINTRAILMIGVCAM1MCP1IL22VEGFDSCFTNFBIL1RAIL12P70
Genes (8): BDNF, CD40LG, EGF, FASLG, IFNB1, IFNG, IL27, IL6

Column: 12967_2019_Article_1947.nxml--Cytokine_2
Genes (9): CCL2, CCL5, CXCL9, IL22, KITLG, LTA, TNFSF10, VCAM1, VEGFD

Column: 12967_2019_1947_MOESM1_ESM.docx-0-Cytokines
Caption: in serum samples was performed using a multiplex bead-based Luminex assay. See Additional file **1**  Additional file 1. Additional tables and figures
Genes (55): BDNF, CCL11, CCL2, CCL3, CCL4, CCL5, CCL7, CD40LG, CSF1, CSF2, CSF3, CXCL1, CXCL10, CXCL12, CXCL5, CXCL8, CXCL9, EGF, FASLG, FGF2, HGF, ICAM1, IFNA2, IFNB1, IFNG, IL10, IL13, IL15, IL17A, IL17F, IL18, IL1A, IL1B, IL2, IL21, IL22, IL27, IL31, IL4, IL5, IL6, IL7, IL9, KITLG, LIF, LTA, NGF, SERPINE1, TGFA, TGFB1, TNF, TNFSF10, VCAM1, VEGFA, VEGFD
